Paper: PMC3091396
Source: Rummagene, which extracts columns of genes from supplementary tables. Genes are given as human symbols even where the study used another organism, and not in the table's order.

Column: bcbcr-2008-035.nxml--Gene_symbol
Caption: and FUT8 (9 SNPs). The remaining genes have fewer than five significant SNPs. In **Table 3**  List of identified genes and SNPsDDB2ABCD3ATP1B3SKIPDRG1IRAK1KRT7DPP6E2F3FUT8HSD17B4LPIN1MYO6NFIBPTPNS1SDC4SIAH2
Genes (16): ABCD3, ATP1B3, DDB2, DPP6, DRG1, E2F3, FUT8, HSD17B4, IRAK1, KRT7, LPIN1, MYO6, NFIB, SDC4, SIAH2, SIRPA
